Source: Rummagene, which extracts columns of genes from supplementary tables. Genes are given as human symbols even where the study used another organism, and not in the table's order.

Genes (11): CD83 CXCL8 FCAR FOXO3 GPR183 ICAM1 IFNG IL1B NOD2 TIGIT XCL2
Column: v1.xml-Table_2-A_Top_genes_up_regulated_in_PBMC_of_patient_with_clinical_benefit

Paper: PMC6191332
